Paper: PMC12678804
Gene lists read by software from the paper's tables and supplementary files (Rummagene). Names were converted to human gene symbols, whatever the organism studied; row order is not kept.

Column: 41467_2025_66006_MOESM4_ESM.xlsx-Data_S2-Supplementary_Data_2_Observed_and_expected_frequencies_of_mutated_genes_in_CRC
Genes (50): ABL1, AKT1, ALK, APC, ATM, BRAF, CDH1, CDKN2A, CSF1R, CTNNB1, EGFR, ERBB2, ERBB4, EZH2, FBXW7, FGFR1, FGFR2, FGFR3, FLT3, GNA11, GNAQ, GNAS, HNF1A, HRAS, IDH1, IDH2, JAK2, JAK3, KDR, KIT, KRAS, MET, MLH1, MPL, NOTCH1, NPM1, NRAS, PDGFRA, PIK3CA, PTEN, PTPN11, RB1, RET, SMAD4, SMARCB1, SMO, SRC, STK11, TP53, VHL

Column: 41467_2025_66006_MOESM5_ESM.xlsx-Data_S3-Supplementary_Data_3_Per-gene_comparisons_of_maximum_VAF_between_CRC_cases_and_controls; 41467_2025_66006_MOESM6_ESM.xlsx-Data_S4-Supplementary_Data_4_Per-gene_comparisons_of_maximum_VAF_between_rectal_CRC_cases_and_controls; 41467_2025_66006_MOESM7_ESM.xlsx-Data_S5-Supplementary_Data_5_Per-gene_comparisons_of_maximum_VAF_between_left-colon_CRC_cases_and_controls; 41467_2025_66006_MOESM8_ESM.xlsx-Data_S6-Supplementary_Data_6_Per-gene_comparisons_of_maximum_VAF_between_mid-colon_CRC_cases_and_controls; 41467_2025_66006_MOESM9_ESM.xlsx-Data_S7-Supplementary_Data_7_Per-gene_comparisons_of_maximum_VAF_between_right-colon_CRC_cases_and_controls; and 2 more
Genes (25): AKT1, APC, ATM, BRAF, CDH1, CDKN2A, EGFR, ERBB2, FBXW7, GNAQ, GNAS, IDH1, IDH2, JAK3, KRAS, MLH1, NRAS, PIK3CA, PTEN, RET, SMAD4, SMARCB1, SMO, STK11, TP53

Column: 41467_2025_66006_MOESM12_ESM.xlsx-Data_S10-Unnamed_2
Genes (15): APC, BMP3, CERS4, FOXA1, LONRF2, LRRC4, MGMT, MLH1, PPP2R5C, RASSF1, RNF217, SDC2, SEPTIN9, SMAD3, VIM

Column: 41467_2025_66006_MOESM13_ESM.xlsx-Data_S11-Unnamed_2
Genes (17): APC, BMP3, CERS4, CLIP4, FOXA1, LONRF2, LRRC4, MGMT, MLH1, NDRG4, PPP2R5C, RASSF1, RNF217, SDC2, SEPTIN9, SMAD3, VIM

Column: 41467_2025_66006_MOESM14_ESM.xlsx-Data_S12-Unnamed_2
Genes (6): CERS4, LRRC4, PPP2R5C, SDC2, SEPTIN9, SMAD3

Column: 41467_2025_66006_MOESM15_ESM.xlsx-Data_S13-Unnamed_2
Genes (8): LRRC4, MLH1, PPP2R5C, RASSF1, RNF217, SDC2, SMAD3, VIM

Column: 41467_2025_66006_MOESM17_ESM.xlsx-Data_S15-Unnamed_2
Genes (6): CERS4, LONRF2, LRRC4, PPP2R5C, RNF217, SMAD3
